Paper: PMC6255842
Source: Rummagene, which extracts columns of genes from supplementary tables. Genes are given as human symbols even where the study used another organism, and not in the table's order.

Column: 41389_2018_Article_102.nxml--Genes
Caption: by spectrophotometry, reverse transcription was carried out in a system of 20 μL with **1**  PrimersB2MVEGFAPGF/PIGF-2PDGFACXCL1CXCL2CXCL3CXCL5IL-8/CXCL8IL1αIL10IL12AFIGFGM-CSFCSF3COL18A1EFNB2SPHK1TIE1BTG1CD55KDRKITLGPLAUR/uPARRHOBRUNX1
Genes (21): B2M, BTG1, CD55, COL18A1, CSF3, CXCL1, CXCL2, CXCL3, CXCL5, EFNB2, IL10, IL12A, KDR, KITLG, PDGFA, RHOB, RUNX1, SPHK1, TIE1, VEGFA, VEGFD
